Gene lists read by software from the paper's tables and supplementary files (Rummagene). Names were converted to human gene symbols, whatever the organism studied; row order is not kept.

Genes (18): SCAF4, MZB1, TNIP3, HSD11B2, ACTR3B, NDUFA2, ACTR3C, FCGBP, HSPB6, ADH1A, RC3H1, NUDT1, CRYAB, SERPINA12, RHOQ, DMBT1, FKBP11, XPO7
Column: v1.xml-Table_2-Gene_name

Genes (10): GBP1, IFITM3, WARS1, IDO1, PARP14, STAT1, GBP5, SAMD9L, NAMPT, RNF213
Column: v1.xml-Table_3-Name

Paper: PMC13795108
